Paper: PMC6057454
Gene lists read by software from the paper's tables and supplementary files (Rummagene). Names were converted to human gene symbols, whatever the organism studied; row order is not kept.

Column: oncotarget-09-29857-s004.docx-0-1
Caption: these miRNAs, target prediction for these 9 miRNAs was also carried out using TargetScan (**Supplementary Table 3**)
Genes (83): ADAM19, AEBP2, ARID3B, B4GALT3, BCL9L, C2orf69, CAMK1, CENPK, CKS1B, CMPK1, COMMD6, COX5A, DMBX1, DNAJC5G, DRAP1, EIF4EBP1, FAM222B, FAM47E, FHIP1B, FIGN, GINS4, GSAP, GUCY1A1, HIF3A, HMGA2, IFT25, IGDCC3, IL1RN, KCNJ2, KCNJ6, KLK4, KRTAP20-2, LDOC1, LIN28B, LMO3, LRMDA, MAP3K2, MAPRE2, NR6A1, OLFM3, OR12D2, OSGIN2, OXSM, PAK1, PFDN1, PHF21A, PHOX2B, POLR2H, PSMD11, PTMS, PYROXD1, RAB22A, RAB8B, RXFP1, SI, SLAIN1, SMARCC2, SSH3, SSX2, SSX2B, SSX3, ST8SIA2, STT3A, STX11, SUMF2, TET3, TEX36, TFEC, THRSP, TJP3, TPD52L2, TPT1, TRIM71, UBL3, UNC45A, USP44, VWA8, WDR20, ZBTB37, ZBTB39, ZFP1, ZNF277, ZNF684
